Source: Rummagene, which extracts columns of genes from supplementary tables. Genes are given as human symbols even where the study used another organism, and not in the table's order.

Genes (7): USE1, ACKR2, DIO3, CENPX, UBA7, MAB21L3, DIO2
Column: materials-12-03996.nxml--Delamination
Caption: structure. The arrangement of delaminations and their parameters are shown in Figure 6 and **Table 1**  Characteristics of artificial delaminations inside the concrete specimenDepth (cm)D1D2D3D4D5D6D7D8D9D10D11D12

Paper: PMC6926699
